Paper: PMC13781600 (part 2 of 3)
Gene lists read by software from the paper's tables and supplementary files (Rummagene). Names were converted to human gene symbols, whatever the organism studied; row order is not kept.

Column: mmc3.xlsx-Autosomal_GHI49_SNPgenes-gene_name
Genes (1414): AAK1 AARS1 AARS2 AASS ABCA1 ABCA2 ABCC1 ABCF1 ABHD11 ABHD12B ABHD2 ABHD5 ACACA ACAD8 ACBD7 ACLY ACO2 ACOX1 ACSF2 ACTB ACTG1 ACTN3 ACTN4 ADAMTSL4 ADAR ADD2 ADGRL3 ADGRL4 ADSL AFAP1 AFG2A AGGF1 AGMAT AGR3 AGRN AHCY AHR AJUBA AK3 AKAP13 AKNA AKR1A1 AKT2 ALAD ALDOA ALG1 ALG11 ALG8 ALKBH3 ALKBH7 ALYREF AMD1 AMZ1 ANKIB1 ANKRD17 ANKRD28 ANO6 AP1S3 AP3B1 AP3B2 AP4S1 APBB2 APEH APEX1 APOL2 APPL2 APRT APTX ARF1 ARHGAP21 ARHGAP26 ARHGDIA ARL16 ARL4A ARL6IP5 ARNT2 ARPC2 ARPIN ARPIN-AP3S2 ARRDC1 AS3MT ASAH2B ASCC2 ATAD3B ATCAY ATF4 ATF7IP ATG14 ATP13A3 ATP1B2 ATP2A2 ATP2A3 ATP5F1A ATP5F1B ATP5MF-PTCD1 ATP5MK ATP5PB ATP6V0C ATP6V1C2 ATP8B2 ATXN7 AUH AUP1 B4GALNT3 B9D2 BAG6 BAHD1 BBS1 BCKDK BCL2L12 BCR BFSP1 BLTP3B BMERB1 BOP1 BPNT1 BRAP BRAT1 BRCA2 BRD4 BRI3BP BRSK2 BSG BTD BTF3 BTRC BUD23 C11orf58 C12orf75 C14orf132 C19orf33 C19orf44 C19orf84 C1orf122 C1orf52 C2 C5orf34 C6orf132 C6orf89 C8orf76 C9 CACHD1 CACNA1H CAD CALR CAMLG CAMSAP2 CAMSAP3 CAPN15 CAPRIN1 CAPS2 CAPZB CARS1 CAT CATSPERB CCAR2 CCDC124 CCDC127 CCDC137 CCDC6 CCDC80 CCDC9 CCND2 CCP110 CCT2 CCT3 CCT4 CCT6A CD163L1 CD58 CD81 CDC34 CDC42SE2 CDCA8 CDH26 CDK13 CDK4 CDKL1 CDS2 CDT1 CELF1 CEP120 CEP78 CEP97 CERS4 CERT1 CFAP97 CGAS CHD1 CHD2 CHD8 CHEK1 CHEK2 CHERP CHFR CHLSN CHST2 CHST6 CHSY1 CHURC1 CHURC1-FNTB CINP CISD3 CKAP5 CKB CLDN12 CLDN23 CLDN4 CLDN6 CLEC2L CLINT1 CLK1 CLPB CLPX CMSS1 CNIH3 CNMD CNN2 CNOT11 COL18A1 COL9A3 COMMD5 COMT COQ8B COX11 COX18 COX6C CPAP CPSF4 CPT1A CRADD CREB3L4 CRLF1 CRTAP CRYBG1 CSE1L CSNK1D CTBP1 CTNNB1 CTNS CTR9 CTSA CTSB CTSV CTTN CTXN1 CUTA CXXC1 CYB5B CYBC1 CYBRD1 CYCS CYREN DAB2 DACT1 DAG1 DAP3 DAZAP1 DBN1 DBNDD1 DBR1 DBT DCAF10 DCAF15 DCAF4 DCLK1 DCP1A DCPS DCTN5 DDB1 DDHD2 DDIT4L DDX23 DDX39A DDX39B DDX5 DDX52 DEK DENND1C DENND2B DENND6A DENR DEPDC5 DFFA DGLUCY DHFR DHX37 DHX8 DIDO1 DLGAP1 DMAC2L DNAH14 DNAH17 DNAJC16 DNAJC24 DNM1L DNMT3A DNMT3B DOCK1 DPPA4 DPY19L1 DPY19L4 DPYSL3 DRAXIN DRC9 DTWD2 DTX2 DTX3L DUT DYNC1LI2 E2F4 ECHDC3 ECHS1 EDARADD EEF1AKMT4 EEF1AKMT4-ECE2 EEF1D EEF2 EEF2KMT EFCAB13 EFNA3 EFTUD2 EIF2AK2 EIF2AK4 EIF2S3B EIF4A1 EIF4A2 EIF4G1 EIF4G2 EIF5A EIF5B EIPR1 ELK3 ELOF1 ELP5 EMC1 EMC2 EMG1 EML4 EMP2 ENO1 ENO3 ENSA ENTPD4 ENTR1 EP400 EPHX2 ERAP1 ERBB2 ERCC8 ERGIC3 ERLIN2 ERO1A ERVH48-1 ESYT1 ETFA ETV1 ETV4 ETV5 EXO1 EXOSC5 EXOSC6 EXT2 F11R FADS2 FAM131B FAM221A FAM76A FAM8A1 FANCD2 FANCI FARP2 FASN FASTKD3 FAT1 FAT3 FBXL18 FBXO3 FBXO34 FBXO45 FDFT1 FDPS FER FEZ2 FGFR1 FGFR4 FHIP1A FHOD1 FICD FKBP10 FLAD1 FLCN FLVCR1 FLYWCH2 FMC1-LUC7L2 FMN2 FMO5 FNDC3B FOXO3B FOXRED2 FTSJ3 FUS FUT2 FZD3 FZD5 G3BP2 GABARAPL1 GABBR1 GABRB3 GAL GALC GAP43 GART GATAD2B GATC GATD1 GCDH GDF15 GEMIN4 GEMIN6 GFPT1 GGA3 GIGYF1 GIGYF2 GINS1 GJC1 GLB1L3 GLE1 GLIPR1 GLIPR1L1 GMPPB GMPS GNAI2 GNB4 GNL3 GOLGA3 GOSR2 GOT2 GPALPP1 GPC1 GPC2 GPRIN2 GPS2 GPX4 GRB2 GRK3 GRSF1 GRWD1 GSDMD GSPT1 GSTP1 GTF2H2 GTPBP10 GXYLT1 H2AZ1 H2AZ2 H3-3A H3-3B HACL1 HAX1 HCFC1R1 HDAC2 HDAC5 HDGF HEATR3 HEBP1 HEG1 HEY2 HHLA1 HINT1 HK2 HLA-A HLA-B HLA-DOA HLA-DRB1 HM13 HMGA1 HMGCR HMGCS1 HNRNPA2B1 HNRNPAB HNRNPC HNRNPD HNRNPK HNRNPL HNRNPM HNRNPU HNRNPUL2 HOOK3 HS6ST1 HSF1 HSP90AB1 HSP90B1 HSPA4 HSPA8 HSPB8 HSPD1 HSPG2 HTR1A HYLS1 HYOU1 ICE2 ICMT IFNGR2 IFNLR1 IFT70A IGF2BP3 IGF2R IL17RB IL17RD ILF2 ILF3 ILK IMPDH2 INA INKA2 INPP5A INPP5B INPP5E INTS11 INTS13 INTS9 IPO4 IPO5 IQCJ-SCHIP1 IQGAP3 ITGA7 ITGA9 ITSN1 JADE1 JAG2 JAK2 JPT1 KANSL3 KAT7 KAT8 KCNAB1 KCNH1 KCNMB3 KCTD10 KCTD17 KDM1A KDM5B KDR KDSR KHDC1 KHDRBS1 KHSRP KIAA0753 KIF13A KIF1C KIF22 KLF7 KLHL17 KLHL23 KLK10 KMT2A KNL1 KNOP1 KPNA2 KPNB1 KRIT1 KRR1 KRT10 KYAT3 LAMA5 LAMC3 LANCL2 LARGE1 LASP1 LFNG LIMD1 LIN28A LINS1 LMNB2 LONP2 LONRF1 LRCH3 LRIG2 LRP4 LRR1 LRRC2 LRRC23 LRRC37B LRRN1 LRRTM4 LSM4 LSM7 LSS LTAP1 LUC7L2 LY6G5B LYRM7 LZIC LZTS2 MAD2L1 MAN1A2 MAP2K6 MAP4K3 MAP4K4 MAP7 MAPK14 MAPK7 MAPK8IP2 MAPKAPK2 MARCKSL1 MARF1 MAT1A MATR3 MAVS MAZ MBD3 MBTPS1 MCM2 MCM3 MCM8 MCTS2 MCUR1 MDC1 MDGA2 MDM4 MDN1 MED13L MED16 MEF2D METAP1D METTL22 METTL2A METTL2B METTL3 METTL6 METTL8 MEX3A MFGE8 MFHAS1 MGAT4B MGME1 MICA MIF MINDY1 MINDY2 MINK1 MKLN1 MLKL MLX MLXIP MMADHC MMP25 MNT MORN1 MPHOSPH6 MPV17 MPV17L MREG MRI1 MRM1 MRPL15 MT1HL1 MTA2 MTCL2 MTDH MTFR1 MTG2 MTHFD2 MTHFR MTRR MUC3A MVD MXD3 MYBBP1A MYDGF MYH9 MYL12A MYL12B MYO5C MYO9B MYOZ3 NACA NAGS NAPEPLD NAXE NBL1 NBPF1 NBPF3 NCAPG2 NDFIP1 NDUFB10 NDUFC2 NDUFC2-KCTD14 NDUFS1 NDUFS2 NDUFS7 NDUFV2 NDUFV3 NECTIN2 NEIL3 NELL2 NET1 NF2 NFATC2IP NGRN NHSL1 NID1 NIF3L1 NINL NMD3 NME4 NMRAL1 NOL12 NOM1 NOP10 NOP14 NOP56 NOTCH3 NPC2 NPM3 NQO2 NR2C1 NRBP1 NSD2 NSFL1C NSUN7 NT5DC2 NUCKS1 NUCLEOLIN NUDC NUDT3 NUDT5 NUP133 NUP188 NUP43 NUP88 NXPE3 OGFR OPA3 ORC2 OSBPL10 OSBPL8 OTUD4 OVOL2 P4HB PABPC3 PABPC4 PALM PANK2 PAPSS2 PARD6G PARK7 PARP4 PARP9 PARVB PAXX PCBP2 PCCB PCDHA1 PCDHA10 PCDHA11 PCDHA12 PCDHA13 PCDHA2 PCDHA3 PCDHA4 PCDHA5 PCDHA6 PCDHA7 PCDHA8 PCDHA9 PCDHAC1 PCDHAC2 PCDHGA1 PCDHGA10 PCDHGA11 PCDHGA2 PCDHGA3 PCDHGA4 PCDHGA5 PCDHGA6 PCDHGA7 PCDHGA8 PCDHGA9 PCDHGB1 PCDHGB2 PCDHGB3 PCDHGB4 PCDHGB5 PCDHGB6 PCDHGB7 PCGF2 PCOLCE2 PCYT2 PDE2A PDE8B PDGFRB PDIA4 PDIA5 PDIA6 PDP2 PDXDC1 PDXK PDZD8 PEMT PER1 PEX1 PEX13 PFN1 PGAP6 PGCKA1 PGPEP1 PGS1 PHB1 PHB2 PHC1 PHKG2 PHLDA2 PIF1 PIGQ PIM1 PIP4K2A PIP4K2B PIP5K1A PITPNB PKD2 PLA2G3 PLCB3 PLD3 PLEKHA5 PLEKHB1 PLEKHG2 PLEKHG5 PLEKHJ1 PLK1 PLPP5 PLPPR2 PMS1 PMS2 PNKD PNKP PNP PNPLA3 POC1A PODXL POLD1 POLR1D POLR2D POLR2J POLR3D POLR3H POM121 POM121C POR POU5F1 PPHLN1 PPIB PPIL2 PPP1CC PPP2CB PPP2R5A PPP3CA PPP3R1 PPP6C PPP6R1 PRAG1 PRB2 PREX2 PRKAR2A PRKCSH PRMT1 PROSER3 PRPF4 PRPF6 PRPF8 PRR11 PRRC2A PRRC2C PRUNE1 PSD3 PSMA2 PSMA7 PSMA8 PSMB2 PSMB5 PSMB7 PSMC5 PSMD2 PSME4 PTBP1 PTCD1 PTGR2 PTMA PTMS PTPN1 PTPN13 PTPN14 PTPN21 PTPRG PTPRJ PTTG1IP PUS3 PUS7L PYGL QPCTL QRSL1 RAB17 RAB2B RAB34 RAB3GAP2 RABEP1 RACK1 RAD23A RAD23B RAN RASA3 RASSF8 RB1CC1 RBAK-RBAKDN RBBP4 RBBP9 RBM14-RBM4 RBM23 RBM25 RBM4 RBM8A RBMS2 RBMXL1 RCAN3 RCC1L RCE1 RCN1 RCN3 RCOR2 RDH13 REEP5 RELL1 REST RFLNA RGMA RHBDD2 RHBDL3 RHOT2 RIF1 RIMS4 RNASEK RND2 RNF111 RNF115 RNF123 RNF19B RNF213 RNF24 RNF34 RNF44 RPL10A RPL11 RPL13 RPL14 RPL17 RPL17-C18orf32 RPL18 RPL23A RPL27A RPL28 RPL3 RPL30 RPL31 RPL35 RPL35A RPL38 RPL39L RPL41 RPL7A RPL8 RPLP1 RPP14 RPS12 RPS14 RPS16 RPS17 RPS19 RPS2 RPS20 RPS21 RPS23 RPS25 RPS3 RPS5 RPS6 RPS6KA2 RPS8 RPUSD1 RRBP1 RRM2 RRP36 RSF1 RSL1D1 RTEL1 RTN4 RUBCN RUSF1 SACK1B SAMD1 SAMD4B SAMM50 SARM1 SART3 SASH1 SAXO1 SBDS SBF1 SCGB3A2 SCHIP1 SCLY SCNM1 SCO1 SDHAF4 SEC14L1 SEC14L4 SEC14L6 SEC61A2 SEMA3E SEPHS1 SEPTIN10 SEPTIN9 SERBP1 SERF2 SESTD1 SF3A1 SF3A3 SF3B2 SF3B3 SFI1 SFPQ SFRP1 SFRP2 SFXN1 SH2D5 SH3GL1 SHMT2 SIDT2 SIGIRR SIL1 SIMC1 SIN3B SIPA1L1 SIRAL2 SIX5 SLC11A2 SLC16A1 SLC16A3 SLC17A9 SLC19A1 SLC20A2 SLC22A31 SLC25A15 SLC25A24 SLC25A3 SLC25A51 SLC30A5 SLC35A1 SLC35E2B SLC35E3 SLC36A1 SLC38A2 SLC39A1 SLC41A1 SLC44A1 SLC44A2 SLC46A1 SLC6A9 SLC7A11 SLC7A2 SLIT2 SLK SLMAP SLTM SLX4IP SMARCD1 SMC2 SMCO4 SMG5 SMIM14 SMOC1 SMURF2 SMYD4 SNAI1 SNN SNRPB SNRPD1 SNRPN SNURF SNX1 SNX17 SNX5 SNX6 SNX8 SOCS4 SOD2 SORBS2 SPAG9 SPATA7 SPATS2 SPATS2L SPC25 SPCS3 SPIDR SPPL2A SPPL3 SPSB2 SPSB4 SPTBN2 SQSTM1 SRA1 SRD5A3 SREBF2 SREK1 SRFBP1 SRP19 SRP9 SRRT SRSF5 SS18 SSBP1 SSH1 ST14 STAM STARD3 STIM2 STIP1 STK3 STK4 STRN3 SUGP2 SUMF1 SUSD1 SVBP SWI5 SYN3 SYNC SYNE4 SYNRG SYT13 TACC3 TADA1 TAF10 TAF1B TAF1D TAF2 TAF3 TAF4B TAF6 TAF8 TAGLN TALDO1 TAP2 TARS3 TASOR TBC1D1 TBC1D15 TBC1D16 TBC1D17 TBC1D22B TBC1D31 TBC1D4 TBCA TBCD TBL1XR1 TCERG1 TCF3 TCF7L1 TCFL5 TERF1 TERF2 TFDP2 THAP1 THEM6 THOC5 THY1 TIAL1 TIMELESS TIMM29 TIMM50 TIMP3 TIPE1 TM7SF3 TMBIM6 TMEM147 TMEM150C TMEM151B TMEM160 TMEM170A TMEM184C TMEM192 TMEM219 TMEM231 TMEM245 TMEM269 TMEM278 TMEM39A TMEM50B TMEM51 TMEM87A TMEM91 TMF1 TMOD3 TMTC1 TMTC3 TNFRSF10D TNFRSF1A TNFRSF21 TNFSF11 TNKS TOLLIP TOM1 TONSL TOP6BL TP53 TP53BP1 TPCN1 TPM1 TPM4 TPR TPST2 TPT1 TRAF2 TRAK1 TRAM1L1 TRAPPC2L TRERF1 TRHDE TRIB3 TRIM28 TRIM56 TRIM6 TRIM6-TRIM34 TRIM61 TRIOBP TRIT1 TRUB2 TSG101 TSLIG1 TSPAN31 TSPAN9 TTC4 TTC9C TTK TUBA1A TUBA1C TUBB2A TUBB2B TUBGCP4 TUFM TULP3 TUT7 TWF2 TXNDC15 TXNDC5 U2AF2 UBA2 UBA52 UBC UBE2C UBE2E3 UBE2G2 UBE2J1 UBE2J2 UBE2S UBR3 UBXN1 UBXN6 UCHL1 UCKL1 UGGT1 UHMK1 UHRF1 UNC13A UNC13B UNC13D UNC5D UQCC6 UQCRC1 UROD UROS USP14 USP2 USP20 USP31 USP34 USP44 USP49 UTP14C UTP20 UVSSA VARS2 VASH2 VCL VCP VCPIP1 VIM VKORC1L1 VOPP1 VPS26A VPS35L VPS41 WAC WDFY2 WDR12 WDR18 WDR4 WDR41 WDR73 WDR74 WDR76 WDR77 WDR81 WDR83 WFIKKN1 WIPF3 WIZ WNK1 WRN WRNIP1 WTAP XKR6 XPNPEP3 XPOT XRCC2 YBX2 YIF1B YIPF4 YWHAQ ZBTB12 ZBTB3 ZBTB49 ZBTB8A ZDHHC24 ZDHHC4 ZFP1 ZFP82 ZFR2 ZFYVE16 ZHX1-C8orf76 ZIC2 ZKSCAN7 ZMPSTE24 ZNF101 ZNF107 ZNF202 ZNF207 ZNF219 ZNF232 ZNF326 ZNF347 ZNF350 ZNF354C ZNF417 ZNF429 ZNF431 ZNF432 ZNF44 ZNF513 ZNF525 ZNF529 ZNF543 ZNF544 ZNF551 ZNF562 ZNF566 ZNF573 ZNF578 ZNF582 ZNF587 ZNF587B ZNF589 ZNF607 ZNF608 ZNF614 ZNF615 ZNF620 ZNF621 ZNF626 ZNF660 ZNF664 ZNF676 ZNF678 ZNF681 ZNF687 ZNF69 ZNF695 ZNF7 ZNF708 ZNF714 ZNF718 ZNF726 ZNF730 ZNF738 ZNF749 ZNF761 ZNF780A ZNF780B ZNF793 ZNF813 ZNF814 ZNF836 ZNF85 ZNF850 ZNF852 ZNF860 ZNF875 ZNF880 ZNF90 ZSCAN1 ZSCAN29 ZSWIM1 ZYG11B ZYX

Column: mmc4.xlsx-Xlinked_CD14_SNPgenes-gene_name
Genes (96): ACSL4 ADGRG2 AMMECR1 AMOT ANOS1 AP1S2 APOOL ARSD BEX4 C1GALT1C1 CA5B CASK CD99 CD99L2 CDKL5 CLCN4 COL4A6 DDX3X DIAPH2 DLG3 DMD EFHC2 EIF2S3 ENOX2 FAAH2 FGF13 FLNA GLUD2 GPC3 GPC4 GPM6B GRPR GSPT2 HCFC1 HTR2C IGSF1 IRAK1 IRS4 KCNE5 KDM5C KLHL4 LHFPL1 MORC4 MORF4L2 MOSPD1 MTMR1 MXRA5 NRK NUDT10 NXT2 OCRL OFD1 PAK3 PCYT1B PDK3 PDZD4 PIN4 PIR PJA1 PLP1 PLS3 PPP2R3B PRKX PUDP RAB40A RBBP7 RBM3 RENBP RPS4X RPS6KA3 RTL8B SHROOM2 SLC25A5 SLC7A3 SLC9A6 SLC9A7 SMS STEEP1 SYAP1 TAB3 TBC1D8B TBL1X TCEAL4 TCEAL7 TCEAL9 TFE3 TMEM164 TMEM187 TMSB4X TRAPPC2 TSPAN6 TXLNG UBA1 USP9X ZDHHC9 ZMYM3

Column: mmc4.xlsx-Xlinked_CW20107_SNPgenes-gene_name
Genes (54): ACOT9 AKAP17A AMMECR1 ANOS1 AP1S2 ARSL BCOR CA5B CDK16 CTPS2 CXorf38 DDX3X DHRSX DIAPH2 EIF1AX EIF2S3 EMD FAAH2 FLNA GLUD2 GNL3L GSPT2 HCFC1 HTR2C IDH3G KLHL4 LAMP2 NUDT10 NXT2 PCDH11X PCYT1B PDK3 PDZD4 PIGA PIN4 PLCXD1 PLP1 PLS3 PRKX RBBP7 RBM3 RPS4X SLC25A5 STEEP1 SYAP1 TFE3 TMEM164 TMEM187 TRMT2B UBA1 USP9X XIAP ZBED1 ZC3H12B

Column: mmc4.xlsx-Xlinked_GHI126_SNPgenes-gene_name
Genes (75): ACSL4 ALG13 AMMECR1 AMOT ANOS1 AP1S2 APOO ARMCX2 ARSD ATP6AP2 BCAP31 BCOR BEX2 BRCC3 CA5B CAPN6 CDK16 COL4A5 COL4A6 CTPS2 DHRSX DIAPH2 EIF1AX FAM199X FAM50A FLNA GDI1 GLUD2 GPM6B GPR143 GRPR GSPT2 GYG2 HCFC1 HTR2C IGSF1 KCNE5 KLHL15 KLHL4 LRCH2 MED14 MTCP1 NHS NONO OFD1 PAK3 PCDH11X PDK3 PIN4 PIR PLCXD1 PLS3 PNCK PRKX PRPS2 PUDP RAB9A RBBP7 RBM41 RPS4X SHROOM2 SLC25A53 SLC25A6 SLC6A8 SLC9A7 STK26 SYAP1 SYP TAF1 TBL1X TFE3 TMEM164 TMSB4X TXLNG UBA1

Column: mmc4.xlsx-Xlinked_GHI49_SNPgenes-gene_name
Genes (58): AKAP17A AMMECR1 ANOS1 AP1S2 APOO ARSL BCOR CAPN6 CASK CD99 CDK16 CENPI CTPS2 DDX3X EIF2S3 FAAH2 FLNA GLUD2 GNL3L GPC3 GRPR GSPT2 GYG2 HCFC1 HTR2C IRS4 MORF4L2 NAP1L3 NSDHL NXT2 PCDH11X PCYT1B PDK3 PHKA2 PIN4 PIR PLS3 POLA1 PRKX PTCHD1 PUDP RBBP7 RBM3 RPS4X SLC25A6 SLC9A7 STEEP1 SYAP1 TBL1X TFE3 TRMT2B TXLNG UBA1 USP11 USP9X XIAP ZC3H12B ZFX

Column: mmc5.xlsx-Autosomal_Ex_CD14_SNPgenes-gene_name
Genes (272): AAGAB ACHE ADI1 AGAP1 AHDC1 ALDH9A1 ALG11 ANKRD10 APPBP2 ARL14EPL ASAH2B ASB3 ATF7IP ATP5MC2 ATRN BBS1 BICDL2 BNC2 BNIP2 C11orf58 C8orf44-SGK3 CA11 CCDC25 CCND2 CD27 CDK20 CDK4 CEBPZOS CEP41 CES4A CHCHD2 CHD4 CLASP2 CLN3 CLTC CNIH4 COCH COL4A2 COL6A1 COMMD2 COMMD3 COMMD3-BMI1 COX7A2L CRABP1 CRLF1 CRLF3 CRYZL1 CSK CSTB CSTF3 CTNNA2 CTNNBIP1 CTR9 CWC15 CYP2R1 DAP3 DBN1 DEK DPYSL3 DRC2 DSTYK DTYMK DYNC1I1 EEIG2 EFR3A EID2 EIF4G2 EMC3 ENDOV EPC2 ERC1 FAM204A FERMT2 FGFR1OP2 FJX1 FYRD1 GABBR2 GARRE1 GDPD1 GLOD4 GOLGA2 GOLGA8A GPN1 GRM2 GSTM3 GSTM5 GTF2H2 GTF3C1 HAGH HCN1 HELLS HINT1 HLA-A HMGCS1 HMGN1 HOOK3 HSPA1B HTD2 HYCC2 HYOU1 IDH1 IFNGR2 IFT172 IFT22 IGFBP2 IL7 IMPDH2 INPP5F IRF2BP2 IVNS1ABP KDM1A KDM3B KDM6B KHSRP KIAA1958 KLHL7 KRTCAP3 LGALS1 LHFPL6 LMO1 LRRC61 LYRM7 MAPT MARCKS MAVS MBNL1 MBOAT7 MIS12 MLXIP MRPS10 MRPS27 NAXD NCOA4 NDFIP1 NDST1 NDUFA5 NDUFAF1 NDUFS2 NEFL NEFM NME1-NME2 NR2C1 NT5DC3 NUDCD3 NUTF2 OLA1 ORC3 ORC5 OSTF1 PAFAH1B1 PCDHA1 PCDHA10 PCDHA11 PCDHA12 PCDHA13 PCDHA2 PCDHA3 PCDHA4 PCDHA5 PCDHA6 PCDHA7 PCDHA8 PCDHA9 PCDHAC1 PCDHAC2 PCLO PCMT1 PCNP PEPD PEX7 PFKFB2 PGD PHTF1 PLEKHA5 PNMA8C PRMT2 PRPF6 PTEN PTK2 PTP4A2 PTRH2 RAB5B RARS2 RBBP4 RBM14-RBM4 RBM4 RBM8A RCC1L REEP5 RFPL2 RIMS1 RNF14 RPL22L1 RPL38 RPL7L1 RPP14 RPS16 RPS27L RRP7A RSBN1 RUNX1T1 S100A6 SC5D SEMA6D SIAE SLC25A42 SLC2A11 SLC38A1 SMU1 SNRNP25 SPARC SPDYE5 SPECC1L SPRYD7 SPTLC1 SREBF2 SRP19 SRP72 SRPK2 SRRM5 SRSF5 SSBP3 STX17 STX18 SUDS3 SUPT5H SUPT7L SYNC SYT17 SYT7 TAOK1 TCP11L1 THOC6 TMA7 TMED4 TMEM106C TMEM141 TMEM170A TMEM50B TNPO1 TOX4 TPD52 TPM1 TSPAN31 TUT7 TWF1 UBA52 UBAP2L UFM1 UPF3A XAB2 YOD1 ZBTB41 ZC2HC1A ZDHHC21 ZDHHC24 ZDHHC5 ZFHX4 ZNF189 ZNF254 ZNF362 ZNF420 ZNF445 ZNF576 ZNF585A ZNF629 ZNF652 ZNF682 ZNF704 ZNF764 ZNF814 ZRANB2

Column: mmc5.xlsx-Autosomal_Inh_CD14_SNPgenes-gene_name
Genes (95): AAK1 ABAT ABCC10 AMT ANKRD49 ATP5F1A ATP6V1E1 BCAS4 BORCS7 BTBD1 BTG1 C8orf33 CADM4 CD27 CDKN1A CES4A CHORDC1 CLNS1A COL6A1 CPNE5 CRABP1 CZIB DLK2 DMAP1 DRC2 DSE EMC3 EPC1 FAM171B FBXO22 FBXO9 FXN GAL GALNS GDF9 GOLGA2 HMGN1 HSPA13 ICA1L INPP5F KDM1A LGALS1 LRRC42 MAPT MAX MRPS10 MRPS27 MT3 NALCN NALF1 NDUFS2 NKIRAS1 NPM3 PAFAH1B1 PARVB PDHB PGM2L1 POLE3 PRCP PRKCI PSMA2 PTP4A2 QPCT RAB1A RAD23A RARS1 RBM14-RBM4 RBM4 RETREG2 RPA1 RPL13A RPL19 RPL28 RPL36 RPN1 RPS20 S100A6 SCAMP4 SEC13 SLC38A1 SLC66A1 SNRNP25 SOD1 SPTLC1 SRP14 SRSF12 TMA7 TMEM106C TTC3 TUFM UQCRQ ZMAT2 ZNF189 ZNF302 ZNF677

Column: mmc5.xlsx-Autosomal_Ex_CW20107_SNPgenes-gene_name
Genes (491): ABL1 ACAP2 ACTN4 ACVR1B AFAP1 AGAP1 AHDC1 AIG1 AKR1C3 ALDH5A1 ANAPC15 ANKRD10 ANKRD17 ANKRD49 ANP32B AP1S3 AP2A2 APLP2 ARHGAP17 ARPP19 ASRGL1 ATP13A3 ATP1B2 ATP5MK ATXN3 ATXN7L3B AZIN1 BABAM1 BACH2 BBS1 BCHE BCL2L2-PABPN1 BCR BICDL2 BIN3 BIVM BIVM-ERCC5 BLZF1 BMPR2 BOD1L1 BRD4 BTBD3 C11orf68 C19orf12 C1orf167 C2CD3 C8orf44-SGK3 CACNA1A CADM2 CALB1 CALHM6 CAND1 CAPN12 CAPZA2 CARS1 CASC3 CCAR2 CCDC127 CCDC181 CCDC192 CCDC73 CCND2 CCNL1 CCSER1 CDH10 CDH24 CDK2AP1 CDK4 CDS2 CELF4 CELSR2 CENPU CERS2 CES4A CFAP20 CFDP1 CHEK1 CHRNA4 CHRNB1 CISD2 CISD3 CLDN6 CLIC1 CLN8 CNOT2 CNPY2 COL6A1 COMMD1 COX20 CRABP1 CRLF3 CSNK2A3 CSRNP3 CSTF3 CUL2 CZIB DCUN1D2 DDAH2 DEF8 DHRS1 DHX8 DIRAS1 DNAJA2 DNAJB5 DPF2 DPH3 DPP8 DRC2 DUSP18 DUSP4 EFCAB10 EIF3M EIF4A1 EIF4E ELAVL3 ELOC ELOVL4 ENAH ENSA ERP44 ETFDH EWSR1 FAABTP FAF2 FAM20C FAM53C FAM78B FASTK FASTKD3 FBXO22 FBXO44 FGFR1OP2 FJX1 FNDC4 FOXK2 FRRS1L FYN FZD3 GABRA2 GABRB3 GADD45GIP1 GALNT18 GAS2 GDAP1 GDF11 GFPT1 GGT7 GIGYF2 GLG1 GLIPR2 GOLGA2 GPR83 GRK2 GSTO1 GTF3C1 H1-10 HAGH HCN1 HDHD5 HERC4 HLA-A HNRNPA0 HNRNPA3 HNRNPD HNRNPU HOMER2 HSDL2 HSPA1B HSPA9 HYCC2 HYLS1 IDH1 IFT25 IGFBP2 IMPDH2 JUND KATNBL1 KCNH2 KCNK15 KCTD1 KCTD15 KCTD7 KDM1A KDM3B KDM4A KHNYN KIAA1549 KIF21A KLHL9 KRT10 LAPTM4B LARP7 LEMD3 LEPROTL1 LINC02210-CRHR1 LINGO2 LMO1 LONP2 LOXL1 LRFN4 LRRC46 LRRN1 LUC7L MACF1 MACROH2A1 MAP3K13 MAPKAPK2 MAPKBP1 MAPRE2 MAPT MARCKS MED24 MED29 METTL3 MIA2 MICAL3 MIER1 MIGA1 MLLT1 MOB3B MON1B MORN4 MPST MPZL1 MRPL13 MRPL17 MRPL39 MRPL43 MRPS21 MRPS27 MRS2 MT3 MTHFR MTMR9 MTRR MUC3A MXD4 MYO19 NAA35 NAB2 NALF1 NAV1 NBEA NCDN NDST4 NDUFA5 NDUFAF1 NF1 NGFR NOVA2 NPM3 NPTX1 NRBP1 NRG1 NUCKS1 NUDT9 NUTF2 ONECUT2 ONECUT3 OXSM PABPN1 PAG1 PANX1 PARVB PATZ1 PC PCDH17 PCDH9 PCGF2 PCGF3 PCM1 PCMT1 PCMTD2 PELI1 PFDN5 PHTF1 PI4KA PIGU PLEKHA5 PLEKHB2 PLXNA4 POGZ POLE3 POLR2E POMT1 PPID PPP1R2 PPP2CA PPP3CB PRIMPOL PRKCI PRKG1 PRMT2 PRMT9 PRR3 PRXL2A PSMB2 PSMC1 PTEN PTK7 PTRHD1 PUS3 PWP1 PYCR1 RAB11FIP4 RAB1A RAB2A RAB5B RAB6A RAB8A RABGEF1 RAD23A RAF1 RBBP4 RBFOX1 RBM14-RBM4 RBM4 RBM4B RBM8A REEP5 RETREG2 RETSAT RHOB RIC3 RIMS4 RINT1 RNF166 RNF175 RNPS1 ROBO1 ROMO1 RP9 RPL14 RPL28 RPN1 RPS6KC1 RPUSD2 RRP7A RWDD2B RYBP S100A6 SAMD1 SAR1A SBNO1 SCN3A SCN3B SDCBP2 SDR39U1 SDSL SEMA6D SERPINF1 SEZ6L2 SH2D3C SH3BP5L SH3GL1 SH3PXD2B SHC2 SHOC2 SIAH1 SIRT7 SKA2 SKIC8 SLBP SLC20A2 SLC25A1 SLC25A11 SLC25A38 SLC35E3 SLC35E4 SLC38A1 SLC39A10 SLC39A6 SLC41A3 SLC7A5 SLC9A9 SLC9B1 SMARCAD1 SMIM14 SMIM7 SNORC SNRNP25 SNX29 SNX5 SPARC SPCS3 SPDYE5 SPTLC1 SPTSSB SRCIN1 SRD5A1 SRP19 SRSF8 SSH1 ST3GAL1 STAT6 STK38 STMN3 STMN4 STMP1 STOX2 STRIP1 STT3A SUDS3 SUMF1 SUPV3L1 SVIP SYCE1L SYNC TAF5 TAOK1 TARS3 TBC1D19 TBC1D22B TCAIM TDRD3 TDRP TEX264 THOC6 TIMM22 TM2D3 TM7SF3 TMED4 TMEM106C TMEM141 TMEM213 TMEM41B TMEM65 TOB1 TOR1A TOX4 TP53BP1 TPD52 TPM1 TRIO TRPT1 TSEN15 TSHZ3 TSPAN2 TSPAN31 TTYH3 TXN TXNRD1 UBAC1 UBE2D1 UBE2D2 UBE2D3 UBE2E3 UBE2S UBR2 UFC1 ULK2 UQCRB URM1 USHBP1 USP22 VDAC1 VLDLR VMA12 VPS26C VPS53 VSIG10 WDR37 WDR41 WDR45B WDR83 XAB2 XKR6 XPC YARS1 YIPF4 YWHAE YWHAQ ZBTB41 ZC3H6 ZDHHC17 ZDHHC18 ZDHHC24 ZDHHC5 ZFAND1 ZFAND5 ZMYND11 ZNF268 ZNF487 ZNF529 ZNF677 ZNF69 ZNF697 ZNF721 ZNF92 ZNHIT3 ZSCAN1

Column: mmc5.xlsx-Autosomal_Inh_CW20107_SNPgenes-gene_name
Genes (111): AAK1 ABCD3 ARFIP1 ARL5A ASAH1 ATP5ME B4GALT7 BCCIP BCHE BLOC1S2 C14orf132 CAPNS1 CD151 CES4A CHMP2B CHMP4A CHMP5 CISD2 CRABP1 DDX24 DDX42 DHX32 DNAJC17 EEF1AKMT2 EIF3J EIF4A2 ENAH ERBB2 F11R FAM171B FRMD3 GAPDH GCHFR GNAI1 GNB1 GPX7 GRIA1 HLA-A HMGCS1 HSP90B1 HSPA1B IMPDH2 ISL1 ISYNA1 KCNJ6 KDM1A LEPROTL1 MARCKS MIEN1 MPC1 MRPL1 MRPL43 MRPS27 MRPS5 MYL5 NALF1 NAP1L1 NDUFAF4 NDUFV2 NOP53 NREP OAT PCDHA1 PCDHA10 PCDHA11 PCDHA12 PCDHA13 PCDHA2 PCDHA3 PCDHA4 PCDHA5 PCDHA6 PCDHA7 PCDHA8 PCDHA9 PCDHAC1 PCDHAC2 PDE4B PHIP POLR1D POLR2L PPP3R1 PSMD3 PSMG2 RBM4 RFC4 RNPS1 RPL14 RPL22 RPP25L RRP1 S100A6 SELENOS SEMA3E SLC38A1 SLC9B1 SNAPC5 SPG11 SPIN1 SPOUT1 SREK1IP1 SSBP4 ST3GAL3 STAU2 TMED8 UQCC6 UTP18 VDAC1 VKORC1 VMA12 ZYG11B

Column: mmc5.xlsx-Autosomal_Ex_GHI126_SNPgenes-gene_name
Genes (309): AAK1 ABL1 ABLIM2 ADISSP AHDC1 AKT1S1 AKTIP ANK3 ANKRD49 AP5Z1 APPBP2 ARL14EPL ARL17B ARSG ATG12 B2M BACE1 BCCIP BICDL2 BRK1 C8orf44-SGK3 CABIN1 CALD1 CAMTA1 CAND1 CCNL1 CCSER1 CDH11 CDK4 CDS2 CEP290 CES4A CHAF1A CHRNB1 CIRBP CISD3 CLASP2 CLN5 CNN1 COL6A1 COPG1 CORO1C COX5A COX6C CRABP1 CRLF3 CRTAC1 CSTB CTSD CUL2 DBI DDX1 DDX24 DENND10 DHX32 DLD DLG5 DNAJB5 DNM1 DNM1L DPP8 DRC2 DUSP4 ECHDC1 EEIG2 EIF3I EIF4A1 ELOC ESD EWSR1 F12 FAF2 FBN3 FBXL3 FKBP1A FLNB FOXK2 FRMD5 GABBR2 GFPT1 GLG1 GLO1 GNAO1 GPALPP1 GPR161 GRK2 GSN GTPBP1 H1-10 H2AC25 HADH HEXA HINT1 HMGN1 HOMER2 HOOK2 HOOK3 HYCC2 HYLS1 IDH1 IGFBP2 IMPDH2 INTS3 INTS9 ITGB1BP1 JUNB JUND KATNBL1 KCNK9 KDM1A KDM3B KHDC1 KIAA0408 KPNB1 KRABD5 KRT10 LBH LCLAT1 LGALS1 LINC02210-CRHR1 LMO1 LRRFIP2 LUC7L LYRM7 MAP3K10 MARCKS MBOAT7 MECR MED1 MOB1A MPHOSPH10 MPST MRPS11 MRPS27 MTA1 MTURN MYH9 MYL12A MYL12B NAV1 NAXE NDUFC2 NDUFC2-KCTD14 NDUFS2 NEDD8 NEDD8-MDP1 NEO1 NFATC3 NKAIN2 NMRK1 NOL4L NRBP1 NUDCD3 OAT ONECUT1 OSGEP PAFAH1B1 PAG1 PANK2 PCDHGA1 PCDHGA10 PCDHGA11 PCDHGA12 PCDHGA2 PCDHGA3 PCDHGA4 PCDHGA5 PCDHGA6 PCDHGA7 PCDHGA8 PCDHGA9 PCDHGB1 PCDHGB2 PCDHGB3 PCDHGB4 PCDHGB5 PCDHGB6 PCDHGB7 PCDHGC3 PCDHGC4 PCDHGC5 PCGF2 PCMT1 PCNX2 PDCD2 PEMT PFDN1 PHAX PLEKHA5 PLRG1 PNKP PPIG PPP1R1C PRC1 PRKCI PRKG1 PRMT2 PRR3 PSMA5 PTEN PUS3 RAB11FIP4 RAB5B RAB8A RAD51D RALGPS2 RARS1 RBM4 RCL1 REEP1 REEP5 RGMB RHOB RHOF RIC3 RNF150 RNF214 RNPEP RPL36 RPL38 RPL7L1 RPN1 RPS20 RPUSD2 RRM1 RUNX1T1 S100A6 SAMD1 SAP130 SEC31A SH3BP5 SH3PXD2B SHC2 SHC3 SLC20A2 SLC26A2 SLC38A1 SLC39A10 SLC39A6 SMARCC1 SMIM14 SMIM30 SNAPC3 SNRNP25 SNRNP35 SNRPN SNURF SNX6 SOS1 SPRYD3 SPTLC1 SRCIN1 SRGAP1 SRI SRP19 SRSF5 STAU2 STK11 STMN4 SUMO3 SUPV3L1 SURF4 TAF2 TDRP THOC6 TIMM22 TMC6 TMCC2 TMEM106C TMEM120B TMEM127 TMEM183A TMEM33 TMEM74 TNFRSF12A TNFRSF1A TNS2 TOP6BL TPM4 TRIM7 TRIQK TRPC1 TSPAN3 TSPAN31 TTYH3 TUT1 TWF2 TXNRD1 UBE2N UBR4 UBXN6 UCK2 USP30 USP4 UTP20 VSIG10 VSTM2A WASHC5 WDR45B WIPI1 XKR6 ZDHHC18 ZDHHC5 ZNF146 ZNF397 ZNF565 ZNF83 ZNG1B ZSWIM7

Column: mmc5.xlsx-Autosomal_Inh_GHI126_SNPgenes-gene_name
Genes (51): ACO2 ACTG1 APLP2 ARMC2 ATP5MK CCSER1 CDK4 COMMD1 CRABP1 DPF2 DPYSL2 ECD ERP29 GTF3C6 HMGN1 IDH1 IMPDH2 LMO1 MED6 MORN4 NDUFA3 NDUFC2 NDUFC2-KCTD14 NFASC NREP NSFL1C NUCKS1 PCMT1 PHF5A PRMT2 PSMB2 RASGRF1 RCHY1 RHOB RNPS1 RPL36 RPL7L1 RPN1 S100A6 SEC22C SEC61G SRP14 SS18L2 TMA7 TMEFF2 TMEM106C TMEM258 TPRKB TSPAN31 TXNDC17 YIPF4

Column: mmc5.xlsx-Autosomal_Ex_GHI49_SNPgenes-gene_name
Genes (389): ABLIM1 ABRAXAS1 ACTA2 ACTB ACTR2 ACYP2 ADSS2 AEBP2 AFAP1 AGAP2 ANKDD1B ANKRD10 AP2A2 ARAP1 ARIH1 ARRDC3 ASF1A ASH2L ATG12 ATP2B1 ATP5F1A ATP6V1D ATXN2 ATXN3 BCL7C BET1L BIN3 BMPR2 BNC2 BRI3 BRSK2 C1orf174 CABIN1 CACNG8 CADM2 CBR4 CCAR2 CCDC137 CCDC39 CCDC92 CCM2 CCPG1 CD164 CDC42EP4 CEP57 CES4A CFL2 CIAO1 CISD2 CITED2 CKAP4 CKAP5 CLN5 CNBP CNGB1 CNGB3 COL6A1 COMMD2 CPNE3 CRABP1 CRTC2 CRYZL1 CSGALNACT2 CSTF3 CTBP2 CTNNA2 CYB5A CYBC1 CYP2R1 DAGLB DCLK2 DCUN1D5 DDX1 DDX24 DGKQ DHX29 DISP2 DNAH10 DOP1B DR1 DRC2 DTYMK DUOX1 DUSP18 DUSP7 EEIG2 EFNA5 EIF2AK4 EIF2B4 EIF2S1 EIF4G1 ELAVL2 ELF2 ENGASE ENOX1 EPCAM ERCC2 ERCC3 ETFRF1 F12 FAHD1 FAM171A1 FBRS FBXL3 FEM1B FERMT2 FGF12 FIS1 FJX1 FKBP11 FMC1-LUC7L2 FNBP1L FRA10AC1 FRMD3 FRMD4A FRMD5 FRY FTO FXR1 GAMT GAS2 GDAP1 GOLT1A GTPBP1 HADH HDDC2 HDGF HES1 HEXD HLA-B HNRNPL HOMER2 HSP90B1 HSPA1B HYOU1 IDH1 IFT172 IGFBP2 IMPDH2 INTS10 INTS3 IPO9 IQCB1 IRF2BP2 ISYNA1 KCNC3 KCNH2 KDELR2 KDM1A KHDC1 KIF1B KMT2C KNOP1 KRABD2 KRAS KRTCAP3 LEPROTL1 LGALS1 LIG1 LMO1 LONP2 LUC7L2 M6PR MAP4 MARCKS MAVS MBNL1 MBOAT7 MCAT MCM9 MED22 MED29 MEGF9 MIB1 MPHOSPH6 MRNIP MRPL28 MRPS18C MRS2 MT3 MTMR2 MVD NALF1 NAP1L4 NAV2 NBPF1 NCOR1 NDUFA3 NDUFB1 NDUFS2 NHSL3 NIFK NKAPD1 NOL4 NOP58 NPDC1 NRBP1 NRG1 NRG3 NT5M NTAN1 NTNG1 NUDCD3 NUP155 NUP88 NUTF2 PCDHA1 PCDHA10 PCDHA11 PCDHA12 PCDHA13 PCDHA2 PCDHA3 PCDHA4 PCDHA5 PCDHA6 PCDHA7 PCDHA8 PCDHA9 PCDHAC1 PCDHAC2 PCM1 PDHB PDXDC1 PDZD7 PEG3 PGD PHC1 PHC2 PHF7 PHTF1 PIK3C2A PIP4P1 PKIB PLCL1 PLCL2 PLD5 PLOD3 PMPCA POC5 POGZ POLR2D POLR3A PPP1R15B PPP1R2 PPP4R3A PRKAG2 PRKCI PRKG1 PRXL2A PSIP1 PTEN PTGR2 PURB RABEP1 RAD1 RASL11B RBFOX1 RBM14-RBM4 RBM4 RBM8A RCAN3 RCC1L REEP5 RIC3 RIMS2 RMND1 RND2 ROMO1 RPGRIP1L RPL14 RPL23 RPL28 RPL36 RPL37 RPL7L1 RPP21 RPRD2 RTCA RUNX1T1 RYK S100A6 SCG3 SCLY SCN3A SDC3 SEC22C SEC31A SEC62 SEPHS2 SERPINH1 SF3B1 SIKE1 SLC20A2 SLC22A17 SLC25A4 SLC29A2 SLC2A11 SLC35E3 SLC35E4 SLC38A1 SLC4A7 SLC9B1 SLITRK5 SMIM19 SNAPC4 SNRNP25 SNRNP40 SOBP SOX11 SPTLC1 SQSTM1 SRGAP1 SRP19 SS18L2 SSBP3 SSBP4 ST3GAL2 ST8SIA3 STAMBPL1 STARD10 STAT3 STK32C STK38 STOX2 STX17 STX2 SUDS3 SUMO3 SVIP SYT5 TAB2 TBC1D14 TBC1D24 TBCE TCP11L1 TENM4 TIMM8B TLE1 TMEM106B TMEM106C TMEM44 TMX4 TNFRSF12A TOR1AIP1 TPM4 TRAM1L1 TRAPPC8 TRIM39-RPP21 TRIQK TRMT6 TSC22D2 TTC14 TUT7 UBA6 UBE2N UBE2S UBL5 UGGT2 UGP2 UQCC6 USF1 VIRMA VPS53 VPS8 WDR26 WIPF1 WLS WSB1 XKR6 YTHDC1 YWHAG YY1 ZBTB41 ZBTB44 ZBTB5 ZIM2 ZNF213 ZNF226 ZNF251 ZNF346 ZNF414 ZNF500 ZNF518A ZNF585B ZNF644 ZNF652 ZNF69 ZRANB1
